Paper: PMC12587700
Source: Rummagene, which extracts columns of genes from supplementary tables. Genes are given as human symbols even where the study used another organism, and not in the table's order.

Column: 13059_2025_3855_MOESM1_ESM.xlsx-Table_S6-Unnamed_1
Genes (133): ATF1, ATF2, BACH1, BACH2, BCL11A, CEBPD, CEBPG, CLOCK, CREB1, CREB3L1, CREM, CTCF, CTCFL, DUX4, E2F1, E2F6, EGR3, ELF3, ERF, ESR2, ETV5, FEZF1, FOS, FOSL2, FOXA1, FOXA2, FOXA3, FOXH1, FOXK2, FOXM1, FOXP1, GATA2, GATA4, GATA6, GFI1, GFI1B, GRHL1, GRHL2, HIF1A, HLF, HMBOX1, HNF1A, HNF1B, HSF1, IKZF1, JUN, JUND, KLF4, LEF1, LYL1, MAFF, MAFG, MEF2D, MEIS2, MNT, MYC, MYCN, MZF1, NANOG, NEUROG2, NFKB1, NFYA, NFYC, NR2C1, NR2F1, NR2F2, NR2F6, NR3C1, ONECUT2, OSR2, OTX2, PAX3, PBX2, PBX3, PITX3, PKNOX1, POU5F1, PRDM1, RARA, RBPJ, REST, RFX1, RFX2, RFX3, RUNX2, SCRT1, SOX13, SOX17, SOX2, SOX3, SOX4, SOX5, SOX9, STAT4, TAL1, TBP, TCF12, TCF3, TCF4, TCF7L2, TEAD1, TEAD4, TF, TFAP2A, TFAP2C, TFAP4, TP53, TP63, TP73, YY2, ZBTB17, ZBTB33, ZBTB48, ZBTB6, ZBTB7A, ZFP28, ZFP64, ZFX, ZIM3, ZNF140, ZNF143, ZNF18, ZNF250, ZNF263, ZNF274, ZNF320, ZNF324, ZNF329, ZNF341, ZNF350, ZNF382, ZNF490, ZNF652

Column: 13059_2025_3855_MOESM1_ESM.xlsx-Table_S13-Unnamed_1
Genes (292): AACS, AADAT, ABHD11, ABO, ACAD9, ACAT1, ACOT2, ACOX3, ACSM1, ACSM3, ACSS1, ADAMTS13, ADGRV1, ADI1, ADK, ADORA2A, ADRM1, AGMO, AGTPBP1, AKAP12, AKR1B10, AKR1C1, AKR7L, AKT2, ALDH3A2, ALOX15, ANKRD54, APLF, AQP8, ARHGAP32, ARHGAP8, ARL2, ARPC2, ATAD2B, ATG10, ATRAID, ATRNL1, AZGP1, B3GALT5, BCAT2, BLVRA, BSG, BTBD19, BTN2A1, C6orf89, C8orf33, CAPN12, CAPZB, CBY1, CCDC124, CCDC186, CCDC92, CCL15, CCL24, CCNY, CCSER1, CDC40, CDC42, CHAD, CHID1, CHLSN, CHMP7, CIZ1, CLEC2D, COL18A1, COL23A1, COPB1, COQ7, CPA4, CRYGC, CRYM, CTDSP1, CTSD, CWF19L1, CYP17A1, DACH1, DGUOK, DHRS2, DHX34, DIAPH2, DNAAF3, DNAJC24, DNAJC25, DPEP1, DPPA2, DTNBP1, EBNA1BP2, EEFSEC, EPB42, ERI2, FAM20A, FAM47E, FANCC, FCGRT, FHIT, FHL2, FOCAD, FOXK1, FUT8, GBP2, GCNT2, GIPC1, GK5, GLTP, GMPR, GPR141, GRAMD4, GRIK5, GRM5, GSTM2, GTF2H2, HIBCH, HIGD1C, HINFP, HMGCL, HMGXB4, HTR7, HYAL1, IFI27, IFITM2, IFNAR2, IL15RA, IL27, IL4R, ING5, ISG20, ITCH, KANSL2, KATNA1, KIR2DL4, KLC4, KLHL20, KMT2E, KPNA1, KYAT1, KYNU, LGR6, LMBR1L, LMX1A, LPAR6, LYPLA1, MAP3K7CL, MAPK1, ME2, METAP1, METTL21A, MFHAS1, MKRN2OS, MMAA, MMP20, MPPE1, MRPL33, MRPS21, MRPS33, MSRA, MYL6, MYL6B, MYO19, NAMPT, NANS, NAXD, NDUFS8, NEK3, NFATC3, NFYC, NLRP10, NOSTRIN, NPEPL1, NUSAP1, ORMDL1, OTOA, PABPC1L, PAPPA2, PAPSS2, PARP16, PCBP3, PCNA, PDSS1, PDSS2, PGPEP1L, PIEZO1, PIK3IP1, PINX1, PISD, PITRM1, PLA2G4C, PLD3, PLEKHJ1, PMF1, PMM2, POLR2F, POLR3C, PON2, POP7, POU5F1, PPIL3, PRDX1, PRPF3, PRPH2, PSMB2, PSMB7, PSMG4, PTCD1, PTH2R, PTPN2, PZP, RACK1, RAE1, RALGAPA1, RBCK1, RBM10, RBM19, RBM39, RCN3, RDX, REXO2, RNFT2, ROBO1, RPS6KA1, SCARA5, SCNM1, SDC1, SEC14L1, SEL1L3, SEMA3D, SEMA4D, SGTA, SLC12A7, SLC15A4, SLC17A8, SLC36A1, SLC37A1, SLC51B, SLC5A1, SLC6A2, SLCO1A2, SLCO4C1, SMYD3, SNAPC3, SNU13, SPECC1, SPOP, SPRYD4, SRD5A2, SSUH2, STK3, STRIP1, SUGCT, SUSD3, TAS2R14, TCN2, TDRD3, TLR1, TMCO1, TMEM101, TMEM117, TMEM165, TMPRSS9, TNFSF14, TOM1L2, TOMM20, TP63, TRAF2, TRAPPC12, TRHDE, TROAP, UBE2D2, UBXN8, UGT2B7, UGT3A1, USPL1, UTRN, VPS53, WDFY2, WDR27, WDR74, WRNIP1, ZBTB21, ZBTB35, ZFP90, ZNF124, ZNF20, ZNF24, ZNF385B, ZNF546, ZNF567, ZNF606, ZNF696, ZNF707, ZNF790, ZNF85, ZSCAN18

Column: 13059_2025_3855_MOESM1_ESM.xlsx-Table_S19-Unnamed_1
Genes (5): GATA6, HNF1B, TF, TFAP2C, TP63
